Paper: PMC8209618
Gene lists read by software from the paper's tables and supplementary files (Rummagene). Names were converted to human gene symbols, whatever the organism studied; row order is not kept.

Column: CAM4-10-3839-s001.docx-2-ABL1
Caption: ZBTB16‐RARA AML were validated by Sanger sequencing using specifically designed primers, reported in Table **S1**  Supplementary Material  Click here for additional data file
Genes (24): ABL2 ACVR2A ADAMTS20 AFF1 AFF3 AKAP9 AKT1 AKT2 AKT3 ALK APC AR ARID1A ARID2 ARNT ASXL1 ATF1 ATM ATR ATRX AURKA AURKB AURKC AXL

Column: CAM4-10-3839-s001.docx-2-BAI3
Caption: ZBTB16‐RARA AML were validated by Sanger sequencing using specifically designed primers, reported in Table **S1**  Supplementary Material  Click here for additional data file
Genes (24): BAP1 BCL10 BCL11A BCL11B BCL2 BCL2L1 BCL2L2 BCL3 BCL6 BCL9 BCR BIRC2 BIRC3 BIRC5 BLM BLNK BMPR1A BRAF BRD3 BRIP1 BTK BUB1B CALR CARD11

Column: CAM4-10-3839-s001.docx-2-CASC5
Caption: ZBTB16‐RARA AML were validated by Sanger sequencing using specifically designed primers, reported in Table **S1**  Supplementary Material  Click here for additional data file
Genes (24): CBL CCND1 CCND2 CCNE1 CD79A CD79B CDC73 CDH1 CDH11 CDH2 CDH20 CDH5 CDK12 CDK4 CDK6 CDK8 CDKN2A CDKN2B CDKN2C CEBPA CHEK1 CHEK2 CIC CKS1B

Column: CAM4-10-3839-s001.docx-2-CMPK1
Caption: ZBTB16‐RARA AML were validated by Sanger sequencing using specifically designed primers, reported in Table **S1**  Supplementary Material  Click here for additional data file
Genes (24): COL1A1 CRBN CREB1 CREBBP CRKL CRTC1 CSF1R CSF3R CSMD3 CTNNA1 CTNNB1 CYLD CYP2C19 CYP2D6 DAXX DCC DDB2 DDIT3 DDR2 DEK DICER1 DNMT3A DPYD DST

Column: CAM4-10-3839-s001.docx-2-EGFR
Caption: ZBTB16‐RARA AML were validated by Sanger sequencing using specifically designed primers, reported in Table **S1**  Supplementary Material  Click here for additional data file
Genes (24): EML4 EP300 EP400 EPHA3 EPHA7 EPHB1 EPHB4 EPHB6 ERBB2 ERBB3 ERBB4 ERCC1 ERCC2 ERCC3 ERCC4 ERCC5 ERG ESR1 ETS1 ETV1 ETV4 ETV6 EXT1 EXT2

Column: CAM4-10-3839-s001.docx-2-EZH2
Caption: ZBTB16‐RARA AML were validated by Sanger sequencing using specifically designed primers, reported in Table **S1**  Supplementary Material  Click here for additional data file
Genes (23): AMER1 FANCA FANCC FANCD2 FANCF FANCG FAS FBXW7 FGFR1 FGFR2 FGFR3 FGFR4 FH FLCN FLI1 FLT1 FLT3 FLT4 FN1 FOXL2 FOXO1 FOXO3 FOXP1

Column: CAM4-10-3839-s001.docx-2-FOXP4
Caption: ZBTB16‐RARA AML were validated by Sanger sequencing using specifically designed primers, reported in Table **S1**  Supplementary Material  Click here for additional data file
Genes (24): ADGRA2 CILK1 FZR1 G6PD GATA1 GATA2 GATA3 GDNF GNA11 GNAQ GNAS GRM8 GUCY1A2 HCAR1 HIF1A HLF HNF1A HOOK3 HRAS HSP90AA1 HSP90AB1 IDH1 IDH2 IGF1R

Column: CAM4-10-3839-s001.docx-2-IGF2
Caption: ZBTB16‐RARA AML were validated by Sanger sequencing using specifically designed primers, reported in Table **S1**  Supplementary Material  Click here for additional data file
Genes (24): IGF2R IKBKB IKBKE IKZF1 IL2 IL21R IL6ST IL7R ING4 IRF4 IRS2 ITGA10 ITGA9 ITGB2 ITGB3 JAK1 JAK2 JAK3 JUN KAT6A KAT6B KDM5C KDM6A KDR

Column: CAM4-10-3839-s001.docx-2-KEAP1
Caption: ZBTB16‐RARA AML were validated by Sanger sequencing using specifically designed primers, reported in Table **S1**  Supplementary Material  Click here for additional data file
Genes (24): ADGRL3 KIT KLF6 KRAS LAMP1 LCK LIFR LPP LRP1B LTF LTK MAF MAFB MAGEA1 MAGI1 MALT1 MAML2 MAP2K1 MAP2K2 MAP2K4 MAP3K7 MAPK1 MAPK8 MARK1

Column: CAM4-10-3839-s001.docx-3-MARK4
Caption: ZBTB16‐RARA AML were validated by Sanger sequencing using specifically designed primers, reported in Table **S1**  Supplementary Material  Click here for additional data file
Genes (23): KMT2A KMT2C MBD1 MCL1 MDM2 MDM4 MEN1 MET MITF MLH1 MLLT10 MMP2 MN1 MPL MRE11 MSH2 MSH6 MTOR MTR MTRR MUC1 MUTYH MYB

Column: CAM4-10-3839-s001.docx-3-MYC
Caption: ZBTB16‐RARA AML were validated by Sanger sequencing using specifically designed primers, reported in Table **S1**  Supplementary Material  Click here for additional data file
Genes (24): MYCL MYCN MYD88 MYH11 MYH9 NBN NCOA1 NCOA2 NCOA4 NF1 NF2 NFE2L2 NFKB1 NFKB2 NIN NKX2-1 NLRP1 NOTCH1 NOTCH2 NOTCH4 NPM1 NRAS NSD1 NTRK1

Column: CAM4-10-3839-s001.docx-3-NTRK3
Caption: ZBTB16‐RARA AML were validated by Sanger sequencing using specifically designed primers, reported in Table **S1**  Supplementary Material  Click here for additional data file
Genes (24): NUMA1 NUP214 NUP98 PAK3 PALB2 PARP1 PAX3 PAX5 PAX7 PAX8 PBRM1 PBX1 PDE4DIP PDGFB PDGFRA PDGFRB PER1 PGAP3 PHOX2B PIK3C2B PIK3CA PIK3CB PIK3CD PIK3CG

Column: CAM4-10-3839-s001.docx-3-PIK3R1
Caption: ZBTB16‐RARA AML were validated by Sanger sequencing using specifically designed primers, reported in Table **S1**  Supplementary Material  Click here for additional data file
Genes (24): PIK3R2 PIM1 PKHD1 PLAG1 PLCG1 PLEKHG5 PML PMS1 PMS2 POT1 POU5F1 PPARG PPP2R1A PRDM1 PRKAR1A PRKDC PSIP1 PTCH1 PTEN PTGS2 PTPN11 PTPRD PTPRT RAD50

Column: CAM4-10-3839-s001.docx-3-RAF1
Caption: ZBTB16‐RARA AML were validated by Sanger sequencing using specifically designed primers, reported in Table **S1**  Supplementary Material  Click here for additional data file
Genes (23): RALGDS RARA RB1 RECQL4 REL RET RHOH RNASEL RNF2 RNF213 ROS1 RPS6KA2 RRM1 RUNX1 RUNX1T1 SAMD9 SBDS SDHA SDHB SDHC SDHD SETBP1 SETD2

Column: CAM4-10-3839-s001.docx-3-SF3B1
Caption: ZBTB16‐RARA AML were validated by Sanger sequencing using specifically designed primers, reported in Table **S1**  Supplementary Material  Click here for additional data file
Genes (24): SGK1 SH2D1A SMAD2 SMAD4 SMARCA4 SMARCB1 SMO SMUG1 SOCS1 SOX11 SOX2 SRC SRSF2 SSX1 STK11 STK36 SUFU SYK SYNE1 TAF1 TAF1L TAL1 TBX22 TCF12

Column: CAM4-10-3839-s001.docx-3-TCF3
Caption: ZBTB16‐RARA AML were validated by Sanger sequencing using specifically designed primers, reported in Table **S1**  Supplementary Material  Click here for additional data file
Genes (24): TCF7L1 TCF7L2 TCL1A TET1 TET2 TFE3 TGFBR2 TGM7 THBS1 TIMP3 TLR4 TLX1 TNFAIP3 TNFRSF14 TNK2 TOP1 TP53 TPR TRIM24 TRIM33 TRIP11 TRRAP TSC1 TSC2

Column: CAM4-10-3839-s001.docx-3-TSHR
Caption: ZBTB16‐RARA AML were validated by Sanger sequencing using specifically designed primers, reported in Table **S1**  Supplementary Material  Click here for additional data file
Genes (16): NSD2 U2AF1 UBR5 UGT1A1 USP9X VHL WAS WRN WT1 XPA XPC XPO1 XRCC2 ZNF384 ZNF521 ZRSR2
